Paper: PMC13553304
Gene lists read by software from the paper's tables and supplementary files (Rummagene). Names were converted to human gene symbols, whatever the organism studied; row order is not kept.

Column: 41588_2026_2735_MOESM4_ESM.xlsx-ST25-Unnamed_10
Genes (17): B3GLCT, BMAL1, COL4A1, DCC, DRD2, ELAVL4, GFRA2, LPL, MAD1L1, PARP1, PHACTR1, PITX2, RAB27B, SOX11, TCF4, UGT1A1, ZEB2

Column: 41588_2026_2735_MOESM4_ESM.xlsx-ST26-Unnamed_10
Genes (61): ABCA1, ABCA8, ADARB1, ADRB1, APOA1, APOA5, APOB, APOC1, APOC3, APOE, B3GLCT, BCL2, BMAL1, CETP, CSGALNACT1, CYP26A1, DCC, DMRT2, DRD2, EYA1, EYA2, FTO, GALNT2, GAS6, GPAM, HMGA2, HNF4A, IDE, INSR, KCNQ1, KIT, LILRB2, LIPC, LIPG, MC4R, MPP2, MTARC1, MTNR1B, NLRC5, NRXN1, OLFM1, OPRL1, PCLO, PDE3A, PGS1, PIK3R1, PLG, RASGRP1, RBM24, SCARB1, SIK3, SLC39A8, SNX10, SOX11, SYT4, TCF7L2, TOMM40, TRIB1, UCN, VEGFA, ZPR1

Column: 41588_2026_2735_MOESM4_ESM.xlsx-ST27-Unnamed_10
Genes (12): ADCY2, B3GLCT, DCC, DRD2, ELAVL4, ERBB4, MAD1L1, NCAM1, NCS1, SPRY2, TCF4, TFAP2B

Column: 41588_2026_2735_MOESM4_ESM.xlsx-ST28-Unnamed_10
Genes (13): B3GLCT, CD226, DIPK2A, DRD2, KNDC1, MAD1L1, NRXN1, OTX2, RBM24, SMAD4, SPRY2, TCF4, TENM2

Column: 41588_2026_2735_MOESM4_ESM.xlsx-ST29-Unnamed_10
Genes (12): B3GLCT, DCC, DRD2, ESR1, KNDC1, MAD1L1, NCAM1, NRXN1, RBM24, SPRY2, TCF4, TENM2

Column: 41588_2026_2735_MOESM4_ESM.xlsx-ST35-Unnamed_10
Genes (5): APOA1, DRD2, LILRB2, LIPC, NCAM1

Column: 41588_2026_2735_MOESM4_ESM.xlsx-ST37-Supplementary_Table_37_ACAT_hits_for_CVD-MDD_Factor_with_colocalisation_and_T-SEM_annotations_ACAT_P_value_0_05_number_of_genes_tested_across_tissues
Genes (363): ABCG8, ABHD1, ABHD17C, ABO, ACADS, ACTN3, ACYP1, ADAMTS7, ADH1B, AGAP5, AIDA, ALDH2, AMN, AMT, ANKK1, APEH, AREL1, ARHGAP27, ARHGEF26, ARL3, ARNT, ASTN2, ATAT1, ATF6B, ATP2B1, ATP5MC1, ATP5MK, ATP6V1C2, B3GNT8, B9D2, BAG5, BCAP29, BCAR1, BCKDHA, BLTP3A, BPTF, BRMS1, BROX, BSN, BTN3A2, BTN3A3, C12orf43, C17orf58, C19orf25, C6orf163, CABP1, CALCOCO2, CALHM1, CAMKV, CARF, CARS2, CASTOR2, CCDC68, CCDC71, CCDC87, CCDC97, CD40, CDC23, CDHR4, CDKN2A, CDKN2B, CELSR2, CEP120, CERS1, CETP, CFAP206, CFDP1, CKB, CNNM2, COA8, COG5, CRHR1, CRIP3, CSF3, CSNK2B, CTSK, CTTNBP2, CYTH1, DAG1, DCLRE1B, DHX36, DLST, DMAC2, DMRTA1, DNAJC4, DPYSL5, DRD2, DYNLT5, EDNRA, EHMT2, EIF4E2, EIF4H, ELAPOR1, ELAVL2, EML1, ERICH4, EXOSC5, FAM117B, FAM13B, FAM177B, FAM53C, FBXL22, FBXO10, FCF1, FCHO1, FERMT3, FES, FHL3, FOXP2, FRMPD1, FTO, GFRA3, GGCX, GGT7, GIGYF2, GMPPB, GNAI2, GNAT1, GNAZ, GNGT2, GOSR2, GPT, GPX1, GSDMB, GTF2I, GTF2IRD2, GTF2IRD2B, GUCY1A1, H1-5, H2BC12, H2BC15, H3C10, HBP1, HHIPL1, HLA-B, HMGN3, HOXB7, HSD17B6, HSF2BP, ICA1L, IFI30, IGSF9B, IHO1, IL6R, ILF3, INA, INKA1, INPP5B, INPP5D, IP6K1, IP6K2, IPO9, IRAK1BP1, JCAD, KANK2, KCNE2, KCNJ13, KDM2B, KDM3B, KIF26A, KLC1, KLF7, KLHDC8B, KLHL3, KLHL35, KPNA2, LDLR, LIPA, LOC124901355, LPA, LPL, LRFN5, LRRC37A, LRRC37A2, MAD1L1, MAP1S, MAPT, MARK3, MAT2A, MCL1, MED24, METTL16, MIA3, MICB, MON1A, MORF4L1, MORN3, MRPL9, MRPS15, MRPS6, MSANTD1, MSH5, MST1, MST1R, MTAP, MTF1, MYO9B, NAA25, NAA80, NACA, NBEAL1, NCF1, NCK1, NEGR1, NEURL2, NFS1, NGEF, NICN1, NKAPL, NME7, NPM1, NQO1, NT5C1A, NT5C2, NUDT1, OR2B8, ORAI1, ORC3, ORMDL3, P4HTM, PACRG, PAFAH1B1, PARP12, PBX2, PCCB, PCSK9, PDCD11, PDIA6, PDXK, PECAM1, PELI3, PFKFB4, PGBD1, PGF, PGPEP1, PHACTR1, PHIP, PLCG1, PLCL2, PLEKHM1, PLPP3, PLTP, PNLDC1, POFUT4, POLD4, POM121C, PPP1R13B, PRKAR2A, PRKAR2B, PRMT6, PROCR, PROX2, PRRC2A, PRRX1, PRSS16, PSMA5, PSRC1, PTK7, QRICH1, RAB27B, RAB30, RASGRP1, RBM5, RBM6, RCC1L, REEP2, RETREG3, RGL3, RHOA, RIIAD1, RNF123, RNF181, RNF34, RPRML, RRP1B, RSPH9, SARS1, SEC24C, SEMA3F, SEMA5A, SF3A3, SGIP1, SH2B3, SH3BGR, SHISA5, SIPA1, SLC12A5, SLC22A1, SLC22A2, SLC22A3, SLC38A3, SLC5A3, SMAD3, SMARCA4, SNF8, SNORC, SNRK, SNRPC, SORCS3, SORT1, SPATA25, SPATS2L, SPDYE12, SPDYE5, SPINK8, SPOP, SPPL2C, SPPL3, STIP1, STN1, SYPL2, TAF1A, TARS2, TBC1D7, TCF21, TCF4, TCTA, TDRKH, TGFB1, THSD7A, TIMM29, TIPE2, TMA7, TMEM106B, TMEM150A, TMEM170A, TMEM42, TRAF3, TRAF4, TREX1, TRIM32, TRIM54, TTC12, TTLL6, UBA7, UBE2Z, UNC119B, USP36, USP39, USP4, VAMP5, VAMP8, VARS1, WBP1L, WBP2NL, WDR12, WNT3, XRCC3, YIPF2, YLPM1, ZBTB12, ZCCHC7, ZDHHC24, ZFTRAF1, ZKSCAN4, ZKSCAN8, ZNF197, ZNF292, ZNF502, ZNF652, ZSCAN26, ZSCAN9, ZSWIM1

Column: 41588_2026_2735_MOESM4_ESM.xlsx-ST37-Unnamed_1
Genes (361): ABCG8, ABHD1, ABHD17C, ABO, ACADS, ACTN3, ACYP1, ADAMTS7, ADH1B, AGAP5, AIDA, ALDH2, AMN, AMT, ANKK1, APEH, AREL1, ARHGAP27, ARHGEF26, ARL3, ARNT, ASTN2, ATAT1, ATF6B, ATP2B1, ATP5MC1, ATP5MK, ATP6V1C2, B3GNT8, B9D2, BAG5, BCAP29, BCAR1, BCKDHA, BLTP3A, BPTF, BRMS1, BROX, BSN, BTN3A2, BTN3A3, C12orf43, C17orf58, C19orf25, C6orf163, CABP1, CALCOCO2, CALHM1, CAMKV, CARF, CARS2, CASTOR2, CCDC68, CCDC71, CCDC87, CCDC97, CD40, CDC23, CDHR4, CDKN2A, CDKN2B, CELSR2, CEP120, CERS1, CETP, CFAP206, CFDP1, CKB, CNNM2, COA8, COG5, CRHR1, CRIP3, CSF3, CSNK2B, CTSK, CTTNBP2, CYTH1, DAG1, DCLRE1B, DHX36, DLST, DMAC2, DMRTA1, DNAJC4, DPYSL5, DRD2, DYNLT5, EDNRA, EHMT2, EIF4E2, EIF4H, ELAPOR1, ELAVL2, EML1, ERICH4, EXOSC5, FAM117B, FAM13B, FAM177B, FAM53C, FBXL22, FBXO10, FCF1, FCHO1, FERMT3, FES, FHL3, FOXP2, FRMPD1, FTO, GFRA3, GGCX, GGT7, GIGYF2, GMPPB, GNAI2, GNAT1, GNAZ, GNGT2, GOSR2, GPT, GPX1, GSDMB, GTF2I, GTF2IRD2, GTF2IRD2B, GUCY1A1, H1-5, H2BC12, H2BC15, H3C10, HBP1, HHIPL1, HLA-B, HMGN3, HOXB7, HSD17B6, HSF2BP, ICA1L, IFI30, IGSF9B, IHO1, IL6R, ILF3, INA, INKA1, INPP5B, INPP5D, IP6K1, IP6K2, IPO9, IRAK1BP1, JCAD, KANK2, KCNE2, KCNJ13, KDM2B, KDM3B, KIF26A, KLC1, KLF7, KLHDC8B, KLHL3, KLHL35, KPNA2, LDLR, LIPA, LOC124900467, LPA, LPL, LRFN5, LRRC37A, LRRC37A2, MAD1L1, MAP1S, MAPT, MARK3, MAT2A, MCL1, MED24, METTL16, MIA3, MICB, MON1A, MORF4L1, MORN3, MRPL9, MRPS15, MRPS6, MSANTD1, MSH5, MST1, MST1R, MTAP, MTF1, MYO9B, NAA25, NAA80, NACA, NBEAL1, NCF1, NCK1, NEGR1, NEURL2, NFS1, NGEF, NICN1, NKAPL, NME7, NPM1, NQO1, NT5C1A, NT5C2, NUDT1, OR2B8, ORAI1, ORC3, ORMDL3, P4HTM, PACRG, PAFAH1B1, PARP12, PBX2, PCCB, PCSK9, PDCD11, PDIA6, PDXK, PECAM1, PELI3, PFKFB4, PGBD1, PGF, PGPEP1, PHACTR1, PHIP, PLCG1, PLCL2, PLEKHM1, PLPP3, PLTP, PNLDC1, POFUT4, POLD4, POM121C, PPP1R13B, PRKAR2A, PRKAR2B, PRMT6, PROCR, PROX2, PRRC2A, PRRX1, PRSS16, PSMA5, PSRC1, PTK7, QRICH1, RAB27B, RAB30, RASGRP1, RBM5, RBM6, RCC1L, REEP2, RETREG3, RGL3, RHOA, RIIAD1, RNF123, RNF181, RNF34, RPRML, RRP1B, RSPH9, SARS1, SEC24C, SEMA3F, SEMA5A, SF3A3, SGIP1, SH2B3, SH3BGR, SHISA5, SIPA1, SLC12A5, SLC22A1, SLC22A2, SLC22A3, SLC38A3, SLC5A3, SMAD3, SMARCA4, SNF8, SNORC, SNRK, SNRPC, SORCS3, SORT1, SPATA25, SPATS2L, SPDYE12, SPDYE5, SPINK8, SPOP, SPPL2C, SPPL3, STIP1, STN1, SYPL2, TAF1A, TARS2, TCF21, TCF4, TCTA, TDRKH, TGFB1, THSD7A, TIMM29, TIPE2, TMA7, TMEM106B, TMEM150A, TMEM170A, TMEM42, TRAF3, TRAF4, TREX1, TRIM32, TRIM54, TTC12, TTLL6, UBA7, UBE2Z, UNC119B, USP36, USP39, USP4, VAMP5, VAMP8, VARS1, WBP1L, WBP2NL, WDR12, WNT3, XRCC3, YIPF2, YLPM1, ZBTB12, ZCCHC7, ZDHHC24, ZFTRAF1, ZKSCAN4, ZKSCAN8, ZNF292, ZNF502, ZNF652, ZSCAN26, ZSCAN9, ZSWIM1

Column: 41588_2026_2735_MOESM4_ESM.xlsx-ST38-Unnamed_1
Genes (1423): AAAS, AARS1, ABCA8, ABCB9, ABHD16A, ACAP1, ACD, ACE, ACHE, ACKR5, ACO1, ACO2, ACP1, ACP2, ACSS2, ACTN3, ACTR1A, ACYP1, ACYP2, ADAMTS9, ADARB1, ADD1, ADGRG3, ADPGK, AFF1, AFF3, AGBL2, AGER, AHNAK, AIF1, AKAP9, AKNA, AKTIP, ALDH2, ALDOA, ALG10, ALG10B, ALKAL2, ALLC, AMHR2, AMN, AMT, ANGPTL4, ANK1, ANKDD1B, ANKFY1, ANKHD1, ANKK1, ANKRD28, ANKRD29, ANO3, ANXA9, AOC1, AP5B1, APEH, APH1A, APH1B, APOA2, APOBEC3H, APOL5, APOL6, APOM, AREL1, ARFGAP2, ARFGAP3, ARFRP1, ARG1, ARHGAP1, ARHGAP19, ARHGAP9, ARHGDIG, ARHGEF15, ARHGEF25, ARID1A, ARID4A, ARL14EP, ARL4D, ARL6IP4, ARMC2, ARNT, ARPP21, ARSB, ARSG, ASAH1, ASCC3, ASIP, ASPHD1, ASTN2, ASXL2, ATF6B, ATG13, ATP1B2, ATP5MC1, ATP5MK, ATP6V0A2, ATP6V0D1, ATP6V1G2, ATXN7L2, AVIL, AXIN1, AXL, B3GAT3, B3GLCT, B4GALT7, BACC1, BACE2, BAG5, BAG6, BAHD1, BAIAP2L2, BANF1, BAP1, BAZ2B, BBS1, BBS4, BCAR1, BCKDK, BCL2, BCO1, BDNF, BECN1, BEST1, BHLHE41, BHMT, BHMT2, BIRC5, BLACAT1, BLTP3A, BMAL1, BMERB1, BMP8A, BMP8B, BMPR1B, BMPR2, BOLA1, BOLA2, BPTF, BRD2, BSN, BTAF1, BTBD1, BTD, BTNL2, C11orf68, C12orf43, C13orf46, C15orf61, C16orf86, C17orf58, C1GALT1, C1QTNF4, C1orf105, C1orf54, C2, C3orf38, C3orf62, C4A, C4B, C4orf36, C5orf47, C6orf15, C8orf58, CACNA1H, CACNA2D2, CALCOCO2, CALCRL, CALHM1, CALML4, CALR, CAMKV, CAMLG, CAMTA1, CAPN1, CARMIL2, CASC3, CASTOR2, CATSPER2, CAVIN1, CBX1, CBX3, CBY1, CCDC18, CCDC188, CCDC200, CCDC32, CCDC62, CCDC92, CCHCR1, CCNDBP1, CCNE2, CD14, CD300LG, CD320, CD40, CDAN1, CDC42SE1, CDCA5, CDH16, CDH22, CDHR4, CDIPT, CDK19, CDK2AP1, CDK2AP2, CDKAL1, CDKN2C, CDPF1, CDSN, CEBPA, CEBPG, CELF1, CELSR1, CELSR2, CENPE, CENPL, CEP41, CEP43, CEP68, CERS2, CES3, CFAP44, CFAP97D1, CFB, CFL1, CHADL, CHCHD1, CHD4, CHLSN, CHP1, CHST10, CHST12, CHST8, CHSY3, CIAO2B, CIP2A, CISD2, CITED2, CKAP5, CKB, CKMT1A, CKS2, CLEC18A, CLEC18C, CLEC2L, CLHC1, CLMB, CLTC, CMIP, CNIH2, CNOT12, CNTN2, CNTNAP1, COA8, COASY, COBLL1, COL11A2, COLEC11, COLQ, COPS7A, COPZ2, CORO1C, COX4I2, COX8C, CPEB3, CPEB4, CPNE4, CPNE7, CPNE8, CPSF4, CPSF6, CPSF7, CRLF1, CRTC1, CSF1, CSF3, CSKMT, CSNK1G1, CSNK2B, CST6, CSTPP1, CTCF, CTF1, CTRL, CTSA, CTSS, CTSW, CYP21A2, CYP26C1, CYP27B1, CYP2R1, CYP2S1, CYP51A1, CYP7A1, CYTH1, DAG1, DAGLA, DAGLB, DAND5, DAPK2, DBNDD2, DCAF16, DCAF7, DCLK3, DCP2, DCUN1D4, DDAH2, DDB1, DDB2, DDR1, DDX17, DDX19A, DDX19B, DDX28, DDX39B, DEF8, DEFB124, DENND1A, DENND2B, DESI1, DGKQ, DHDDS, DHRS11, DHX37, DHX38, DLD, DLG4, DMGDH, DMPK, DMWD, DMXL1, DMXL2, DNAH1, DNAH10, DNAH17, DNAJC4, DNTTIP1, DOC2A, DOK7, DPEP2, DPEP3, DPH6, DPYD, DPYSL4, DR1, DRAP1, DRC3, DRD2, DSTYK, DTNB, DTX3, DUS2, DUSP13B, DUSP29, DUSP3, DXO, DYNC1LI2, DYNLRB1, DZIP3, E2F3, E2F4, ECE2, ECHDC1, EDEM2, EEF1G, EFCAB13, EFEMP2, EGFL8, EHBP1L1, EHD4, EHHADH, EHMT2, EIF1AD, EIF2S2, EIF3J, EIF4A1, EIF4E, EIF4H, EIF5, ELF3, ELL, ELL3, ELMO3, EML2, EML3, ENKD1, ENO4, EP300, EPC2, EPHA2, EPM2AIP1, EPPIN, ERBB2, ERC1, ERICH2, ESPL1, ESRP2, ETAA1, ETV4, EVI5L, EXD1, EXD2, EXOC6, EXOSC6, EXTL1, EYA1, EYA2, F12, F2, FADS1, FADS2, FADS3, FAF1, FAM110C, FAM13A, FAM167A, FAM171A2, FAM180B, FAM219A, FAM220A, FAM227A, FAM234A, FAM89B, FARP1, FBP1, FBXL18, FBXL19, FBXL20, FBXL22, FBXO21, FBXO36, FBXO40, FBXW2, FCF1, FDFT1, FEN1, FFAR4, FGFR1, FGFR2, FGL1, FHIP2B, FHOD1, FIBP, FKBPL, FLOT1, FMC1, FMNL3, FNBP1L, FNBP4, FNDC5, FOLH1, FOSL1, FOXA3, FOXG1, FOXN2, FOXN3, FOXO3, FREM1, FRMD5, FTO, FURIN, FXR2, G6PC3, GABPB2, GAK, GALNT15, GALNT2, GAN, GAS6, GCDH, GCK, GDF9, GFOD2, GGA3, GGNBP2, GGT7, GIMAP1, GIMAP2, GIMAP4, GIMAP6, GIMAP7, GIMAP8, GIPR, GKAP1, GLI4, GLUL, GLYCTK, GMPPB, GMPS, GNAI2, GNAT1, GNGT2, GNL3, GOLGA4, GOLM2, GOLPH3L, GPAM, GPANK1, GPC6, GPIHBP1, GPR137, GPR146, GPR61, GPR85, GPX1, GRB14, GRB2, GRB7, GRK4, GSDMA, GSDMB, GSS, GSTA2, GSTM1, GSTM2, GTF2H3, GTF2H4, GTF2I, GTF2IRD2, GTF2IRD2B, GTPBP1, GUCA1C, H1-0, H2BC18, H2BC5, H3C1, H4C14, HACL1, HARS1, HARS2, HAX1, HCAR2, HCAR3, HEATR6, HELZ, HERC1, HERC3, HGFAC, HHEX, HHLA2, HIRIP3, HLA-B, HLA-C, HLA-DMA, HLA-DMB, HLA-DOA, HLA-DOB, HLA-DPA1, HLA-DPB1, HLA-DRA, HLA-DRB1, HLA-DRB5, HLX, HM13, HMBS, HMG20A, HMGCS1, HMGN3, HNRNPUL1, HOMER1, HOOK2, HOXB5, HOXB6, HOXC6, HP, HPCA, HPCAL4, HPR, HSD11B2, HSD17B1, HSD17B12, HSD17B13, HSD17B4, HSD17B8, HSD3B7, HSF2BP, HSPA1B, HSPA1L, HSPA4, HSPH1, HTT, HYAL1, HYAL3, HYPK, IDUA, IFI30, IFI35, IFRD2, IFT52, IGF2BP2, IGF2R, IGHMBP2, IHO1, IK, IKZF3, IKZF4, IL20RB, IL23A, ILRUN, INA, INCENP, INF2, INKA1, INO80E, INSR, INTS5, IP6K1, IP6K3, IPO9, IQCH, IQCN, IRAK1BP1, IRS1, IRX3, ITCH, ITGB2, ITGB6, ITIH3, ITIH4, ITPKA, ITPR3, JAZF1, JMJD1C, JMJD7, JMY, JOSD1, JPH2, KALRN, KANK2, KANK3, KAT5, KAT8, KCNA4, KCNB2, KCNG2, KCNH2, KCNH4, KCNH6, KCNJ12, KCNK7, KCTD13, KDF1, KDM4B, KDM5A, KIF24, KIF26A, KIF3C, KIF5A, KLC1, KLC2, KLF14, KLHL26, KLHL8, KLRG2, KMT5A, KNL1, KPNA2, KPNB1, KREMEN1, L3MBTL2, L3MBTL3, LACTB, LAMA3, LAMB1, LBHD1, LCAT, LCMT2, LCORL, LEAP2, LILRA4, LILRA5, LILRB1, LILRB2, LILRB3, LILRB4, LIME1, LIN7B, LIPH, LKAAEAR1, LMAN2, LMOD1, LOC124900467, LOC124904411, LOC124904542, LONRF1, LONRF2, LPA, LPXN, LRFN5, LRP1B, LRP3, LRP4, LRPAP1, LRRC36, LRRC37A, LRRC46, LRRFIP2, LRRN2, LSMEM2, LST1, LTBP2, LTBP3, LTK, LUC7L2, LY6G5B, LY6G5C, LY6G6F, LYPLAL1, LYZ, MACF1, MAD1L1, MADD, MAEA, MAFF, MAN1A2, MANBA, MANEA, MANSC4, MAP1A, MAP1LC3A, MAP2K1, MAP2K5, MAP3K1, MAP3K12, MAP3K13, MAP3K20, MAPDA, MAPK10, MAPK3, MAPKBP1, MARCHF2, MARCHF5, MARCHF9, MARF1, MARK3, MARS1, MAS1, MATCAP1, MCC, MCM6, MCTS2, MED1, MED23, MED24, MED27, MEGF9, MEOX2, MET, MFSD2A, MLEC, MLF2, MLH1, MMP9, MNS1, MON1A, MPHOSPH9, MPIG6B, MPP2, MPP3, MPV17L, MRAS, MRM1, MRPL14, MRPL51, MRPS7, MSANTD1, MSH5, MSI1, MSL2, MST1, MST1R, MTA2, MTCH2, MTCL3, MTMR11, MTRFR, MUCL3, MUS81, MUSTN1, MXD3, MYBL2, MYBPC3, MYH15, MYH7B, MYO19, MYO1F, MYOC, MYOF, MYRF, NAA40, NAA80, NAALADL1, NAGLU, NAGS, NAP1L5, NAT2, NBAS, NBPF19, NCF1, NCK1, NCOA6, NCR3, NDST2, NDUFA2, NDUFAF1, NDUFS3, NEGR1, NEIL2, NEK4, NEK6, NEO1, NEU1, NEURL2, NFAT5, NFATC3, NFE2L1, NID2, NISCH, NME9, NOB1, NOL3, NOP14, NOP58, NOTCH4, NPC1, NPEPPS, NPIPA1, NPIPA2, NPIPA5, NPIPB12, NPIPB2, NQO1, NR0B2, NR1H3, NR2F1, NRBF2, NRN1L, NSG2, NT5C1A, NT5C2, NT5DC2, NTAN1, NTN5, NTNG1, NUAK2, NUCKS1, NUDC, NUDCD3, NUDT1, NUDT18, NUDT2, NUDT22, NUP133, NUP160, NUSAP1, NUTF2, NXPH4, OGFOD2, OIP5, OPRL1, ORMDL3, OTUD7B, OVOL1, OXCT2, P2RX3, PABPC4, PACRG, PACSIN2, PACSIN3, PAGR1, PARD6A, PARP12, PBRM1, PBX2, PBX3, PCCB, PCDH17, PCDHA1, PCDHA10, PCDHA11, PCDHA12, PCDHA13, PCDHA2, PCDHA3, PCDHA4, PCDHA5, PCDHA6, PCDHA7, PCDHA8, PCDHAC2, PCGF6, PCIF1, PCK1, PCM1, PCNX3, PCYT1A, PDCD11, PDE3A, PDE3B, PDE8B, PDGFC, PDIA2, PDIA3, PDIA4, PDPR, PDXDC1, PDXK, PEAK1, PEMT, PEPD, PET100, PFDN5, PFN2, PGAP3, PGBD5, PGLYRP1, PGPEP1, PGS1, PHACTR4, PHAF1, PHF19, PHF3, PHF7, PIERCE2, PIGC, PIGU, PIGV, PIGW, PIK3C3, PINX1, PIP4K2C, PITPNC1, PITPNM2, PITPNM3, PKDREJ, PKP2, PLA2G10, PLA2G15, PLA2G4B, PLA2G4D, PLA2G4E, PLA2G6, PLA2R1, PLCD3, PLCD4, PLCG1, PLCL2, PLEKHH3, PLEKHO1, PLTP, PLXND1, PNMT, POC5, POFUT4, POLK, POM121C, POU5F1, PPARA, PPARG, PPM1M, PPP1R13B, PPP1R14D, PPP1R1B, PPP2R3A, PPP4C, PRAC2, PRAM1, PRDX5, PRELID1, PRG2, PRIM1, PRKCD, PRMT6, PRMT7, PROCR, PROX2, PRR12, PRR13, PRR15L, PRR7, PRRC2A, PRRC2C, PRRT1, PRSS3, PRSS53, PSKH1, PSMA5, PSMB10, PSMC3, PSMC3IP, PSMC5, PSMD3, PSMD5, PSME4, PSORS1C1, PSORS1C2, PSRC1, PTGER3, PTGES3L, PTPMT1, PTPN13, PTPN7, PTPRJ, PURG, RAB11B, RAB14, RAB1A, RAB1B, RAB24, RAB29, RAB5B, RAB8B, RABGAP1, RAC1, RAD51, RAI1, RALGPS2, RAPSN, RARA, RASA3, RASGRP1, RASIP1, RBBP5, RBFOX2, RBM26, RBM5, RBM6, RBP4, RBPJ, RCC1L, REEP3, REEP5, REPIN1, RETNLB, RETREG3, REV3L, REX1BD, RFT1, RGS12, RGS17, RGS19, RHOA, RHPN1, RIGI, RILPL2, RIPOR1, RMC1, RMDN3, RMI1, RNASEH2C, RNASEK, RND2, RNF10, RNF123, RNF146, RNF168, RNF40, RNF5, RNFT1, ROM1, RPAP1, RPF2, RPL27A, RPL8, RPRD2, RPS18, RPS26, RPS27A, RPS28, RPS6KA1, RPS6KA4, RPS6KB1, RPUSD2, RPUSD4, RRAGC, RRAS2, RREB1, RRN3, RRP1B, RSPO3, RTBDN, RTEL1, RTF1, RTN4, RTN4RL2, RUNDC1, SAC3D1, SAE1, SAPCD1, SAR1B, SAXO4, SBNO1, SCARB1, SCARB2, SCG3, SCGB2A1, SCN2A, SCPPPQ1, SEC14L4, SEMA3F, SEMA3G, SENP3, SERF2, SERGEF, SETD1A, SETDB1, SEZ6L2, SFMBT1, SFN, SFTA2, SGCB, SH3BGRL3, SH3BP2, SH3YL1, SHBG, SHISA4, SHROOM1, SHTN1, SIDT1, SIN3A, SIPA1, SIX5, SKAP1, SKIC2, SKOR1, SLC10A6, SLC12A4, SLC12A5, SLC13A3, SLC15A2, SLC16A10, SLC16A8, SLC19A1, SLC1A4, SLC22A12, SLC22A2, SLC22A3, SLC26A1, SLC27A4, SLC35C1, SLC35D4, SLC35G2, SLC37A4, SLC38A11, SLC38A3, SLC39A13, SLC39A8, SLC41A1, SLC43A3, SLC44A4, SLC51A, SLC68A1, SLC75A1, SLC9B1, SLX1B, SLX9, SMPD3, SNAP23, SNCA, SNF8, SNRK, SNRPC, SNRPD2, SNX1, SNX10, SNX11, SNX13, SNX15, SNX21, SNX22, SNX29, SNX32, SORCS3, SORT1, SOST, SOX15, SOX18, SOX7, SP1, SP5, SP6, SPARCL1, SPATA25, SPDYE12, SPDYE5, SPINT1, SPOP, SPPL2C, SPPL3, SPTBN5, SRA1, SRGAP2, SRP19, SRPK2, SRSF9, SSPN, ST3GAL4, STAB1, STAC2, STARD3, STARD9, STAT3, STAT5A, STAT6, STAU2, STIMATE, STIP1, STK24, STK33, STMN3, STOML1, STRBP, STX1B, STX4, SUCO, SUFU, SULF2, SUN2, SUOX, SV2A, SYCE2, SYMPK, SYN2, SYNDIG1L, SYS1, SYT4, SYT7, SYTL1, TAL1, TANK, TAOK2, TAP2, TAPBP, TARBP2, TBKBP1, TBX10, TBX21, TCAP, TCEA2, TCF12, TCF19, TCF4, TCTA, TCTN2, TEF, TENT5B, TFRC, TGM5, TGM7, TH, THOC5, THSD7A, TIGD2, TIGD3, TIMP4, TIPARP, TIPIN, TLCD3B, TLR9, TM4SF19, TM6SF1, TM9SF4, TMCO6, TMED2, TMED5, TMED6, TMEM106A, TMEM106B, TMEM107, TMEM151A, TMEM158, TMEM175, TMEM176A, TMEM176B, TMEM184B, TMEM219, TMEM245, TMEM258, TMEM267, TMEM41A, TMEM59L, TMX2, TNFAIP8, TNFRSF17, TNFRSF6B, TNFSF13, TNKS, TNKS2, TNNC1, TNNC2, TNXB, TOMM22, TOMM40L, TOP1MT, TOP6BL, TP53BP1, TP53INP2, TP53TG5, TPCN2, TPM1, TRAF3, TRANK1, TRIM66, TRIM8, TRIP12, TRIT1, TRMU, TRNP1, TRPC4AP, TRPS1, TRUB2, TSEN15, TSEN2, TSFM, TSHZ2, TSKU, TSNAXIP1, TTBK2, TTC12, TTC17, TTC28, TTC39A, TTC39B, TTLL6, TUBG2, TUBGCP4, TWF2, TXNDC15, TXNL4B, TYRO3, TYW1B, UBA7, UBAP1, UBE2D3, UBE2E3, UBE2W, UBE2Z, UBE3C, UBR1, UBXN7, UCKL1, UNC79, UQCC3, URB2, USP14, USP3, USP36, VAMP2, VARS1, VARS2, VDAC2, VEGFB, VKORC1, VPS11, VPS33B, VPS45, VWC2, WASF2, WDR55, WDR76, WDR82, WFDC10B, WFDC13, WFDC2, WFS1, WHAMM, WHR1, WHRN, WIPI1, WNT3, WNT6, WWP2, XPO1, XRCC3, YEATS4, YIF1A, YKT6, YLPM1, YPEL3, YTHDF2, ZBTB4, ZBTB46, ZC3H11B, ZC3H12C, ZC3H7B, ZCCHC7, ZDHHC18, ZDHHC19, ZDHHC24, ZFP41, ZFP64, ZFYVE21, ZMAT2, ZMYND10, ZNF100, ZNF142, ZNF165, ZNF250, ZNF280D, ZNF335, ZNF350, ZNF408, ZNF414, ZNF501, ZNF502, ZNF512B, ZNF580, ZNF615, ZNF646, ZNF652, ZNF654, ZNF664, ZNF668, ZNF696, ZNF707, ZNF768, ZNF852, ZNHIT3, ZSCAN12, ZSWIM1, ZSWIM3, ZSWIM8, ZWILCH, ZZEF1

Column: 41588_2026_2735_MOESM4_ESM.xlsx-ST39-Unnamed_1
Genes (291): ABCB9, ABT1, ACO2, ACYP1, ADCY2, AGER, AGPAT1, ALG10B, AMN, AMT, ANKHD1, ANKIB1, ANKK1, APEH, APOM, AREL1, ARIH2, ARPC5L, ARSG, ASCC3, ASXL3, ATAT1, ATP6V1G2, B3GLCT, BAG5, BAG6, BAHD1, BAP1, BPTF, BSN, BTG3, BTN1A1, BTN2A1, BTN2A2, BTN3A1, BTN3A2, BTN3A3, C17orf58, C2, C3orf62, C4A, C4B, CACNA2D2, CAMKV, CCDC32, CCDC71, CCDC87, CCDC92, CD40, CDHR4, CDK2AP1, CENPL, CHADL, CHST12, CIRSR, CKB, CLIC1, COX8C, CPSF7, CRB1, CREB1, CSNK2B, CYP21A2, DAG1, DALRD3, DCDC1, DDAH2, DDR1, DDX39B, DENND1B, DLST, DNAH1, DRD2, DUSP13B, DYNC1I2, EGFL8, EHMT2, EIF5, ELAVL2, ELN, ELP4, EP300, FADS1, FADS3, FAM120AOS, FBXO10, FCF1, FEN1, FKBPL, FLOT1, FOXA3, FOXP2, FREM1, FURIN, GALNT2, GLYCTK, GMPPB, GNAI2, GNAT1, GNL3, GOLGA1, GPANK1, GPX1, GRAP2, H1-2, H1-5, H2BC12, H2BC15, H3C1, H3C10, H4C9, HARS1, HFE, HLA-B, HLA-C, HLA-DMA, HLA-DMB, HLA-DRB1, HMGN4, HSPA1L, HSPH1, IER3, IFI30, IHO1, IMMP1L, INKA1, INPP5B, IP6K1, ISLR, ISLR2, ITIH1, ITIH3, ITIH4, KCNG2, KCNIP2, KCNJ13, KIF2A, KIFC1, KLC1, KLF7, KLHDC8B, KMT5A, KNDC1, KPNA2, L3MBTL2, LAMB2, LOC124904542, LRFN5, LRRD1, LTBP2, LY6G5B, LY6G5C, LY6G6C, MAD1L1, MAP2K1, METTL9, MICB, MON1A, MPHOSPH9, MPPED2, MSH5, MST1R, MTRFR, MYO1H, NAA80, NCAM1, NCAN, NCKIPSD, NDUFAF3, NEGR1, NEK4, NELFE, NEU1, NEURL2, NICN1, NKAPL, NOTCH4, NT5DC2, NTAN1, NTN5, OGFOD2, OR2B8, OS9, P4HTM, PBX2, PCDH9, PCDHA1, PCDHA12, PCDHA2, PCDHA3, PCDHA4, PCDHA5, PCDHA7, PCDHA8, PDIA6, PGBD1, PGF, PHF3, PITPNM2, PLA2R1, PPP1R18, PPP3CA, PPP6C, PRKAR2A, PROX2, PRRC2A, PRRT1, PRSS16, PSORS1C1, PSORS1C2, QRICH1, RAB27B, RABEPK, RABGAP1L, RAD51, RBM5, RBM6, RBX1, RERE, RETNLB, RHOA, RILPL2, RMDN3, RNF123, RNF34, RNF5, RPL35, RPLP0, RPS6KL1, RPUSD2, SAMD5, SCAI, SDK1, SEMA3F, SGIP1, SLC12A5, SLC25A17, SLC27A3, SLC38A3, SLC44A4, SNRK, SORCS3, STIMATE, STK24, STRA6, SUDS3, TANC2, TANK, TCTA, TENM2, TIPIN, TKT, TMEM106B, TMEM258, TMEM42, TMEM67, TNK2, TNRC6B, TNXB, TRAF3, TRIM38, TRMT61A, TTC12, UBA7, UGP2, UQCC5, USP4, VARS1, VARS2, VSTM2A, WDPCP, WDR38, WSB2, YLPM1, ZBTB12, ZC2HC1C, ZC3H7B, ZKSCAN3, ZKSCAN4, ZKSCAN8, ZNF165, ZNF184, ZNF322, ZSCAN12, ZSCAN16, ZSCAN23, ZSCAN26, ZSCAN31, ZSCAN9, ZSWIM1, ZWILCH

Column: 41588_2026_2735_MOESM4_ESM.xlsx-ST40-Unnamed_1
Genes (348): AAGAB, ABCB9, ABHD16A, ACO2, ACTN3, ACYP1, ADARB1, AFF4, ALG5, AMT, ANKK1, ANKRD44, AP5B1, AREL1, ARFRP1, ARHGAP9, ARIH2, ARSG, ASXL3, B3GLCT, BAG5, BBS1, BHMT, BLTP1, BPTF, BSN, C11orf68, C17orf58, C20orf204, C3orf62, CASC3, CCDC134, CCDC71, CCDC87, CCS, CD14, CD40, CDHR4, CDK2AP1, CENPL, CENPM, CHADL, CHMP2A, CLEC16A, CLP1, COQ8A, COX8C, CRB1, CRCT1, CREB1, CSDC2, CSE1L, CSF3, CSNK2B, CTSF, D2HGDH, DAG1, DALRD3, DDAH2, DDB2, DDX27, DENND1B, DESI1, DICER1, DLST, DNAI4, DNAJC4, DRD2, DUSP13B, DYNLT5, EIF4E3, EIF5, ELAVL2, ELN, EP300, ERBB2, ESR2, FAM120A, FAM120AOS, FAM171A2, FAM180B, FCF1, FERMT3, FES, FHIP2A, FLG, FOXP2, FURIN, GINM1, GLI1, GLT8D1, GLYCTK, GMEB2, GMPPB, GNA12, GNAT1, GNGT2, GNL3, GPR27, GPX1, GRB7, GSDMA, GSDMB, GVQW3, H1-5, H2BC15, H3C10, HARS1, HARS2, HDAC7, HLA-DOA, HLA-DQA1, HLA-DQA2, HLA-DQB1, HLA-DQB2, HLA-DRB5, HSD17B6, HSPA2, HSPA4, HTT, HYOU1, IHO1, IK, IKZF1, IKZF3, IL18R1, IL18RAP, IL1R1, IL33R, IL4, IMPG2, INKA1, IP6K1, IQCH, ISLR, ITIH1, ITIH3, ITPKB, JAZF1, KATNA1, KCNMB2, KDELR2, KIAA1143, KIF2A, KIF3A, KIFC1, KLC1, KLF7, KLHDC8B, KMT5A, KPNA2, L3MBTL2, LAMB2, LATS1, LGSN, LIME1, LINGO4, LRFN5, LRP11, LRP4, LST1, LTBP2, LTBP3, LY6G6D, MAD1L1, MBD6, MED19, MED24, MEI1, METTL9, MICA, MIER1, MLANA, MON1A, MPHOSPH9, MRPL9, MSANTD1, MSL1, MST1R, MTRFR, MYO1H, MZF1, NDFIP1, NDUFA2, NEGR1, NEK4, NEU1, NEURL2, NICN1, NOL4L, NOP14, NR1H3, NT5DC2, NUP43, OGFOD2, ORMDL3, OS9, OTX1, OVOL1, P4HTM, PACSIN3, PBRM1, PCDH9, PCDHA1, PCDHA10, PCDHA12, PCDHA13, PCDHA2, PCDHA3, PCDHA4, PCDHA5, PCDHA6, PCDHA7, PCDHA8, PCMT1, PDIA6, PDLIM4, PELI3, PFDN1, PGAP3, PGBD1, PHF3, PHF5A, PIP4K2C, PITPNM2, PLCL1, PLEKHG3, PLOD3, PMM1, PNMT, POGZ, POLD4, POLR3H, PPP3CA, PRKAR2A, PRKCQ, PROX2, PRR5L, PSEN2, PSMD3, PTCH1, PTGER4, RAB15, RAB27B, RABGAP1L, RAD50, RANBP6, RANGAP1, RASGRP1, RBM5, RBM6, RBX1, RETNLB, RGS12, RHOA, RIIAD1, RMI2, RNASEH2C, RNF123, RORC, RPS6KA5, RTEL1, SANBR, SCAMP1, SDK1, SDR9C7, SEMA3F, SEMA3G, SEPTIN8, SERPING1, SF3B1, SGIP1, SHE, SLC12A5, SLC25A17, SLC25A46, SLC2A4RG, SMAD3, SNRK, SNU13, SOCS1, SORCS3, SOX18, SPATA25, SPATA31H1, SPOP, SPRYD4, ST13, STARD3, STAU1, STIMATE, STK24, STMN3, SYNDIG1L, SYNE2, TAOK3, TCAP, TCEA2, TCF19, TCF4, TCTA, TDRKH, TEF, TLR1, TLR10, TLR6, TMCO6, TMEM106B, TMEM42, TMEM67, TMX2, TNFRSF13C, TNFRSF6B, TNFSF18, TOP6BL, TSPAN31, TTC12, UBA7, UBAP2L, UCKL1, UGP2, ULBP2, UQCC5, USP4, VDAC2, WDPCP, WDR55, WSB2, XRCC6, YLPM1, ZBTB1, ZBTB10, ZBTB25, ZBTB37, ZBTB46, ZC3H7B, ZDHHC24, ZDHHC5, ZGPAT, ZMAT2, ZMYND8, ZNF35, ZNF407, ZNF502, ZNF512B, ZNF652, ZNFX1, ZSCAN9

Column: 41588_2026_2735_MOESM4_ESM.xlsx-ST41-Supplementary_Table_41_ACAT_hits_for_MDD-only_with_colocalisation_and_T-SEM_annotations_ACAT_P_value_0_05_number_of_genes_tested_across_tissues
Genes (215): ABT1, ACADS, ACYP1, ADCY2, AMN, AMT, ANKK1, APEH, AREL1, ARIH2, ARSG, ASCC3, ASXL3, ATAT1, ATP5MK, B3GLCT, BAG5, BPTF, BSN, BTN1A1, BTN2A1, BTN3A1, BTN3A2, BTN3A3, C17orf58, C3orf62, CALHM1, CCDC68, CCDC71, CCDC87, CCS, CD40, CDHR4, CENPL, CHST12, CKB, CLP1, COQ8A, CPSF7, CRB1, CREB1, CTTNBP2, DAG1, DALRD3, DDB2, DDX39B, DENND1B, DIMT1, DRD2, DUSP13B, DYNC1I2, DYNLT5, EIF5, ELAVL2, ELN, EP300, EPHB2, FADS1, FADS3, FAM120A, FAM120AOS, FAM180B, FCF1, FEN1, FERMT3, FES, FOXP2, FURIN, GMPPB, GNAT1, GNL3, GPX1, GRAP2, GRIK3, GTF2IRD2B, H1-2, H1-5, H2BC12, H2BC15, H3C10, HFE, HMGN4, HSPH1, IGSF9B, IHO1, INKA1, INPP4B, IP6K1, ISLR, ITIH1, ITIH3, ITIH4, KCNG2, KCNJ13, KCNMB2, KIAA1143, KIF2A, KIFC1, KLC1, KLF7, KLHDC8B, KPNA2, LAMB2, LOC124904542, LRFN5, LTBP2, MAD1L1, MARK3, MED19, METTL9, MON1A, MSH5, MST1R, MUSTN1, MYRF, NCKIPSD, NDUFAF3, NEGR1, NEK4, NEK7, NEURL2, NICN1, NKAPL, NOL4L, NR1H3, NR2F1, NT5C2, NT5DC2, OR2B8, OS9, P4HTM, PACSIN3, PCDH9, PDIA6, PGBD1, PHF3, PIP4K2C, PLCL2, POLD4, PPP6C, PRKAR2A, PRMT6, PROX2, PRRC2A, PRSS16, PSEN2, PTCH1, QRICH1, RAB27B, RABEPK, RABGAP1L, RASGRP1, RBM5, RBM6, RERE, RHOA, RNF123, RNF34, RXRB, SAXO4, SEMA3F, SERPING1, SFMBT1, SGIP1, SHISA9, SLC12A5, SLC25A12, SLC25A17, SNRK, SNX8, SORCS3, SPPL3, STIMATE, STK24, SUDS3, SYNDIG1L, TAL1, TANK, TAOK3, TCAIM, TCF4, TCTA, TENM2, TKT, TMEM106B, TMEM258, TMEM42, TMX2, TRAF3, TRIM54, TRMT61A, TTC12, UBA7, USP4, VDAC2, WSB2, XRCC3, YLPM1, ZBTB37, ZDHHC5, ZFYVE21, ZKSCAN3, ZKSCAN4, ZKSCAN8, ZNF165, ZNF184, ZNF197, ZNF35, ZNF502, ZSCAN12, ZSCAN16, ZSCAN26, ZSCAN31, ZSCAN9, ZSWIM1

Column: 41588_2026_2735_MOESM4_ESM.xlsx-ST41-Unnamed_1
Genes (215): ABT1, ACADS, ACYP1, ADCY2, AMN, AMT, ANKK1, APEH, AREL1, ARIH2, ARSG, ASCC3, ASXL3, ATAT1, ATP5MK, B3GLCT, BAG5, BPTF, BSN, BTN1A1, BTN2A1, BTN3A1, BTN3A2, BTN3A3, C17orf58, C3orf62, CALHM1, CCDC68, CCDC71, CCDC87, CCS, CD40, CDHR4, CENPL, CHST12, CIRSR, CKB, CLP1, COQ8A, CPSF7, CRB1, CREB1, CTTNBP2, DAG1, DALRD3, DDB2, DDX39B, DENND1B, DIMT1, DRD2, DUSP13B, DYNC1I2, DYNLT5, EIF5, ELAVL2, ELN, EP300, EPHB2, FADS1, FADS3, FAM120A, FAM120AOS, FAM180B, FCF1, FEN1, FERMT3, FES, FOXP2, FURIN, GMPPB, GNAT1, GNL3, GPX1, GRAP2, GRIK3, GTF2IRD2B, H1-2, H1-5, H2BC12, H2BC15, H3C10, HFE, HMGN4, HSPH1, IGSF9B, IHO1, INKA1, INPP4B, IP6K1, ISLR, ITIH1, ITIH3, ITIH4, KCNG2, KCNJ13, KCNMB2, KIAA1143, KIF2A, KIFC1, KLC1, KLF7, KLHDC8B, KPNA2, LAMB2, LOC124904542, LRFN5, LTBP2, MAD1L1, MARK3, MED19, METTL9, MON1A, MSH5, MST1R, MUSTN1, MYRF, NCKIPSD, NDUFAF3, NEGR1, NEK4, NEK7, NEURL2, NICN1, NKAPL, NOL4L, NR1H3, NR2F1, NT5C2, NT5DC2, OR2B8, OS9, P4HTM, PACSIN3, PCDH9, PDIA6, PGBD1, PHF3, PIP4K2C, PLCL2, POLD4, PPP6C, PRKAR2A, PRMT6, PROX2, PRRC2A, PRSS16, PSEN2, PTCH1, QRICH1, RAB27B, RABEPK, RABGAP1L, RASGRP1, RBM5, RBM6, RERE, RHOA, RNF123, RNF34, RXRB, SAXO4, SEMA3F, SERPING1, SFMBT1, SGIP1, SHISA9, SLC12A5, SLC25A12, SLC25A17, SNRK, SNX8, SORCS3, SPPL3, STIMATE, STK24, SUDS3, SYNDIG1L, TAL1, TANK, TAOK3, TCAIM, TCF4, TCTA, TENM2, TKT, TMEM106B, TMEM258, TMEM42, TMX2, TRAF3, TRIM54, TRMT61A, TTC12, UBA7, USP4, VDAC2, WSB2, XRCC3, YLPM1, ZBTB37, ZDHHC5, ZFYVE21, ZKSCAN3, ZKSCAN4, ZKSCAN8, ZNF165, ZNF184, ZNF35, ZNF502, ZSCAN12, ZSCAN16, ZSCAN26, ZSCAN31, ZSCAN9, ZSWIM1

Column: 41588_2026_2735_MOESM4_ESM.xlsx-ST52-Supplementary_Table_52_Cell-type_specific_gene_associations_for_the_CVD-MDD_factor_estimated_by_gsMAP
Genes (34): ATP1B1, CDH9, CKB, CMIP, GGT7, GIGYF2, GPX1, GRM5, GTF2I, HERC1, KANSL1, MAP2K1, MAPT, MARK3, NEGR1, NRXN1, ORMDL3, PAFAH1B1, PCGF6, PCLO, PHACTR1, PPP1R13B, PRDX5, PSMD3, RAPGEF4, RBM5, SH3PXD2A, SLC17A7, SMARCA4, TCF4, THRA, TOMM5, TRAF3, UBE2Z

Column: 41588_2026_2735_MOESM4_ESM.xlsx-ST53-Supplementary_Table_53_Cell-type_specific_gene_associations_for_the_metabolic-MDD_factor_estimated_by_gsMAP
Genes (28): ADD1, ALDOA, CAPZA2, CKB, CMIP, CPEB4, CPNE8, CRTC1, CTNNA2, EPN1, FBXO21, GNAO1, GTF2I, IGF1R, KCNMA1, MAPK10, MT3, NDUFS3, NPEPPS, NRXN1, NTM, PDPR, RAB1A, RAB1B, STK24, TCF4, THRA, VAMP2

Column: 41588_2026_2735_MOESM4_ESM.xlsx-ST54-Supplementary_Table_54_Cell-type_specific_gene_associations_for_the_gastrointestinal-MDD_factor_estimated_by_gsMAP
Genes (35): ACVR1B, ADCY2, ATP1A3, CCDC92, CDH13, CDH18, CKB, CPNE8, CSMD3, CSNK2B, CTNNA2, ERC2, GIGYF2, GPX1, GRIA1, GRM5, MAP2K1, MARK3, NEGR1, NRXN1, NTM, PCLO, PDP1, PPP6C, RANGAP1, RBM5, RERE, RTN4, SHANK2, STK24, TCF4, THRA, TRAF3, UGP2, VAMP2

Column: 41588_2026_2735_MOESM4_ESM.xlsx-ST55-Supplementary_Table_55_Cell-type_specific_gene_associations_for_the_immune-MDD_factor_estimated_by_gsMAP
Genes (35): ACVR1B, ADCY2, ATP1A3, CCDC92, CDH13, CDH18, CKB, CPNE8, CSNK2B, CTNNA2, DUSP6, ERC2, GIGYF2, GPX1, GRIA1, GRM5, MAP2K1, MARK3, NEGR1, NRXN1, NTM, PCLO, PDP1, PPP6C, RANGAP1, RBM5, RERE, RTN4, SHANK2, STK24, TCF4, THRA, TRAF3, UGP2, VAMP2

Column: 41588_2026_2735_MOESM4_ESM.xlsx-ST56-Supplementary_Table_56_Cell-type_specific_gene_associations_for_MDD_estimated_by_gsMAP
Genes (26): ACVR1B, ADCY2, CDH13, CDH18, CDH9, CKB, CPNE8, CSMD3, CTNNA2, GIGYF2, GPX1, GRM5, MARK3, NDUFS3, NEGR1, NRXN1, PCLO, RANGAP1, RBM5, RERE, RTN1, SHANK2, SPRY2, TCF4, THRA, TRAF3

Column: 41588_2026_2735_MOESM8_ESM.xlsx-Figure_5d-CVD
Genes (76): ACVR1B, ADCY2, ADD1, ALDOA, ATP1A3, ATP1B1, CAPZA2, CCDC92, CDH13, CDH18, CDH9, CKB, CMIP, CPEB4, CPNE8, CRTC1, CSMD3, CSNK2B, CTNNA2, DUSP6, EPN1, ERC2, FBXO21, GGT7, GIGYF2, GNAO1, GPX1, GRIA1, GRM5, GTF2I, HERC1, IGF1R, KANSL1, KCNMA1, MAP2K1, MAPK10, MAPT, MARK3, MT3, NDUFS3, NEGR1, NPEPPS, NRXN1, NTM, ORMDL3, PAFAH1B1, PCGF6, PCLO, PDP1, PDPR, PHACTR1, PPP1R13B, PPP6C, PRDX5, PSMD3, RAB1A, RAB1B, RANGAP1, RAPGEF4, RBM5, RERE, RTN1, RTN4, SH3PXD2A, SHANK2, SLC17A7, SMARCA4, SPRY2, STK24, TCF4, THRA, TOMM5, TRAF3, UBE2Z, UGP2, VAMP2
